Paper: PMC7519108
Source: Rummagene, which extracts columns of genes from supplementary tables. Genes are given as human symbols even where the study used another organism, and not in the table's order.

Column: 41598_2020_Article_72725.nxml--Primary_antibodies
Caption: previously described in Miranda et al.39 with some adaptations. The homogenates were centrifuged at 15,**2**  Antibodies used for western blottingAntibodyNISTPOMCT8TSHrCyclophilinSODCATGPx4-HNEARERαGAPDH
Genes (7): CAT, SLC5A5, TPO, GAPDH, AR, SLC16A2, SOD1
